Paper: PMC7262600 (part 3 of 3)
Gene lists read by software from the paper's tables and supplementary files (Rummagene). Names were converted to human gene symbols, whatever the organism studied; row order is not kept.

Column: mmc4.xlsx-Compare_gene_lists-Unnamed_1
Genes (247): THRSP CLPP DIPK1B ID3 PHLDB1 COL6A2 KLHDC8B GBP2 DBN1 BAD LIN7B SNAPC2 TEAD2 KREMEN1 COLQ RSPO4 FLNB EEF2 STRN4 MIIP TCEA3 CH25H FBLIM1 ZNF581 MRAP2 MFGE8 WDR13 TMEM120A CRYM GDF3 TM4SF1 DAPK1 PIM3 ARMCX2 DNAJB5 MARK4 CIC CTTN EPN1 CEACAM1 ISG15 AP2A1 SEMA6B FGD5 OGFR RAB5C HSF1 LURAP1 IGSF8 EHD2 STMN3 TMIGD2 BRSK1 UNC13B SYNPO APBA3 DOCK6 CAPN12 PLXNA3 ASAP3 APOE TAGLN3 SHF DLK1 VGF TWIST1 UCHL1 BIRC7 SLC9A1 TUBB3 TMEM134 NPTX1 GRTP1 BAIAP3 TNRC18 PPDPF AEBP1 SMARCD3 TSTD1 TRPM4 KLC2 HSPB8 MEGF8 MVB12A SPTBN1 GADD45GIP1 LRRC8A LGALS3 CETP MAP3K11 RHBDD2 PIP5K1C BCAM LRP1 CACNA1H TAMALIN ZNF593 REXO1 MMRN2 FAM171A2 WFDC1 COL6A1 STUB1 KREMEN2 CD79B PALM RUNX1T1 SPINT1 LEFTY2 CREB3L1 LPIN3 FOXP4 PITPNM1 EBI3 SPTAN1 SFN CASS4 HYAL2 HIF3A LRG1 KLK13 NPDC1 LGALS3BP NR1H2 ECM1 ASMTL BCL7C PTPRS TRIM16 MARCKSL1 MGRN1 CLIP3 ARVCF MAP4K2 TMEM45B COL9A2 TUSC3 PNPLA2 PLCG1 PRKAR1B ARHGDIA GRIK5 SPATA2L PTPRF C1orf115 TFPI2 LMF1 CADM4 FLT4 PAFAH1B3 GIPC1 SLC35F3 NOTCH3 COL1A2 HSPG2 VAT1 SHC2 TJP2 CACFD1 NEO1 HIP1R ZNF358 CCDC106 TNNT1 ZG16B HOMER3 RAVER1 PPP1R14A MED16 ASPG CD81 ITGA5 ATG2A GAD1 CD99 MEGF6 PKN1 ZYX RFNG GLDC RRAS BEX2 SERPINB9 SOX7 SLC25A23 ALKBH7 PRR12 ATF5 CDC34 MFAP2 GJA5 VASN EGR1 MAP1S MAGED2 SHANK3 GPR32 HELZ2 AGPAT2 MAP2K2 TSR3 BCL6B RELB FKBP8 PGAP6 LAMB2 PLEKHA4 HMG20B HSPB1 AKAP12 PRAME GNB2 SYNGR1 VAMP5 GPX4 SPINK4 CPT1C PLVAP ICAM2 MDK PGLS TUBB6 ULBP2 NCKAP5L CPAMD8 IRF2BP1 NR4A1 CPTP NRBP2 GPR153 PLIN5 LDOC1 LLGL1 ATP6V0C UBALD1 CYP1A1 UBXN6 RPS2 JUN MTMR11 PXDN JUP PLSCR3 H2AC18 TGFB1I1 ZSWIM4 SPSB3

Column: mmc4.xlsx-Compare_gene_lists-Unnamed_3
Genes (249): CD109 TMEM176B OAS2 FCGRT MAPK8IP3 ERG H1-2 CORO1B TBC1D8 SGSH AHR SEMA6C ZNF219 ECHDC3 TMEM74B IFI35 ISG20 GAA LRRN3 P2RX4 PLCD1 UBTD1 EPS8 CYP2S1 SPARC GIMAP4 TMEM115 PLCD3 BCL6 NLRP1 IRF7 ARSD ACVR1B TAX1BP3 PROCR ENC1 FOSL2 BMF DENND2B NRN1 SERTAD1 MSRA OASL NECAP2 IL27RA NUDT16L1 H2BC5 FAM131A PLD3 ULK1 CCL3L1 MVP C19orf38 IGF2R MYO1C MAP1LC3A COL27A1 AHRR TMEM234 SEMA4B FAM89B MXD4 FCGR1A PLA2G4C DNALI1 EVC TESK2 HLA-E SLC26A11 EPHX1 RNASE4 C8orf58 ATN1 IFI27 SOCS2 FLT1 YPEL3 CXCL10 TBC1D16 MAPK3 NOS3 SMARCA1 RGL1 PCED1B P2RX7 CES4A SHISA5 CLDN7 TRIOBP NUMA1 RBPMS CTNNA1 OPTN NECTIN2 HLA-C IFI16 TSPAN7 MAP4 NOTCH1 FZD7 TYMP SPOCD1 SAT2 GIMAP8 SOD2 PLTP ARHGEF15 HLX PLOD1 RCAN2 KLHL23 CERS4 ANXA2 GADD45G DENND1C ZFP36 DPP4 GSN NATD1 RNASEK OAS1 PCDHGB7 VIM SASH1 ZNF580 CCDC85A HLA-B EGR2 PDGFRA H2AC6 CTSC CSTB NACAD CD83 NFKB2 RHOC GRINA PLEKHB1 SHE RSPH9 TRIM22 SLC7A10 DPYSL4 SIDT2 ACSF2 DCHS1 KDM6B ATP9A PCDHGB6 SNX15 MED25 DMPK TEK MXRA8 TMEM176A ST6GAL1 TAGLN PHLDA1 SGK1 FMNL2 CTSB CD37 VPS9D1 SPATS2L MAML2 MINK1 TGFBR2 LRP10 AMIGO2 KLHL3 MAPK13 MNMIP1 ITGA9 AP1B1 NBL1 TLE5 ITGAV C2orf66 IFIT3 LYPLA2 RASIP1 CCL3L3 MX1 PPP2R5B GNG12 TIPE3 KIAA0040 ACTA2 H2BC12 KCTD17 PIK3IP1 CDKN1A PML APOD DLGAP4 ACVRL1 ICAM1 RASSF8 MYO7A PLD2 NCK2 TJP1 FABP3 RGS12 FAM222B SLC44A2 GRN GNG11 IFIT2 GUK1 ADAMTS9 KRT18 TUBB4A MYOF SLC5A10 IGLON5 QPCT AXL TNFSF12 KDELR1 RGN PLXNB2 SLC27A1 PINK1 TIMP2 NUCB1 CDC42BPB IFI6 PLEKHG2 PDE1B PTPRU CLSTN1 RAB35 NDRG1 BEX3 RIGI AP2A2 SERPING1 UCKL1 IFIT1 RNF213 TMEM178A C3orf18 LRP4 ACADVL RCAN3 ACTG1 OAS3 LTBR

Column: mmc4.xlsx-Compare_gene_lists-Unnamed_5
Genes (334): JUND H2AX MOSPD3 INTS1 CD248 KEL THOP1 RPL8 CLPTM1 DDX54 UBE2S NME4 SLC25A6 H1-10 CACTIN RPS15 DLG5 PUSL1 CAPN15 RAI1 MCRIP1 BOP1 COMT MZT2B ZNF524 RGS19 CNFN ATP6V0E2 CDT1 TMEM259 NCLN PMPCA EXOSC4 TSPAN4 ISOC2 ID1 RPUSD1 ARAP3 BSG FSD1 ACAP3 SGTA CHERP CD320 DOT1L KATNB1 TMEM201 DNAAF5 MCAM GTPBP6 A1BG RBM42 SLC75A1 NECAB3 C12orf57 NOC2L MRPS2 INPP5E NPW LTBP4 MFSD12 TRMT2A RPLP2 ARHGAP23 ZNF598 NOC4L RHOT2 E4F1 KHSRP SSBP4 NFIC SPNS1 HPDL MTA1 SLC25A22 OLFM2 WDR18 MLST8 NT5C FCHO1 FSCN1 PPRC1 RRP12 B4GALT2 KANK2 FARSA RAB40C LONP1 MPL ARMC5 EMC10 FLYWCH1 RAC3 SLC25A10 SRSF2 BCAR1 PFKL FBXL19 PRMT1 ALDH16A1 BBLN HCFC1 RPS6KA4 VPS51 GPS1 PAK4 LRP3 RPS19BP1 TCF3 PIGQ POP7 CFD PDLIM7 NHERF2 CIB2 JUNB CCDC86 PACS2 FAAP100 PCSK6 CCDC85B RAD23A CCDC124 SMARCA4 GPSM1 CFAP210 SURF6 MICAL3 TPRN CHLSN RPL18A MIB2 TSSC4 SNCG CCDC8 CEP131 MICALL2 IL11RA IFRD2 MCRIP2 LAMA5 DOK4 ZGPAT RNH1 CERCAM ZNF414 PIAS4 ATAD3A SLC22A17 TSC22D4 AURKAIP1 PLPPR3 C8orf82 PTOV1 PRAF2 HRC VPS37B ARC R3HDM4 LAPTM4B GNB1L SLC27A4 CLMB MRPL28 LMF2 SLC39A4 PIEZO1 NES CSNK1G2 NDUFAF3 SNTA1 GALNT2 FASN TRIM28 SBF1 BEX1 AHDC1 CITED4 GFRA3 RBM38 EHD1 PEX10 NTHL1 TELO2 ZDHHC8 HSPBP1 CKB MRPL41 DVL1 WIZ SCRIB C1orf159 SARS2 DUS3L PKD1 IGFBP2 RUVBL2 POLRMT MRPL12 BTBD2 TMEM161A DECR2 LOXL2 THAP7 HAGHL NAB2 TIMM13 FAM234A PLK3 RTKN FBXL14 SOX18 WDR24 SREBF1 TSPAN9 SF3A2 MKNK2 DNLZ NUBP2 RPTOR DDX49 GRWD1 COX8A TBL3 FKBP10 MBD3 TSPO FAAP20 H2AC19 DHX37 NACC1 NDUFS7 BRAT1 FAM174C P3H4 MYBBP1A UQCC3 CRTC1 CPSF1 POLD1 ADGRL1 JAG2 ADRM1 LRRC61 ALS2CL XYLT2 SAMD1 CA4 GSTP1 RNF126 DPP7 RPLP1 FUOM EGLN2 PLIN2 LRFN4 SLX9 TRIP6 SLC19A1 SETD1A MRPL38 GAMT FGFR4 PEMT STK11 DGCR6L LOXL1 MYC DGCR6 TRIB3 NELFA GZMM GET4 DUSP2 GTF2IRD1 LRWD1 TFAP4 CLUH HMGA1 SOX8 ANTKMT PPP1R14B PUF60 RFX1 FBRS SLC52A2 HACL2 AGRN NME3 MIF EGFL7 CTU2 FLYWCH2 PCNX3 APRT ZNF276 GUCD1 MRPL4 FBLN2 CROCC FSTL1 CBX2 SRM FGFRL1 SALL2 PTPRCAP PKMYT1 FBLN1 TTLL12 PPFIBP1 ZNHIT2 TM7SF2 INPP5J ORAI1 DNPH1 LYL1 SLC2A4RG MLLT1 FBXW5 THEM6 EIF4EBP1 SCARF1 SLC1A5 ISYNA1 LY6E ARRDC1 NCDN MRPS34 C19orf25 GALK1 ATAD3B RAB11B SART1 MATK

Column: mmc4.xlsx-Compare_gene_lists-Unnamed_7
Genes (109): MS4A6A IFT25 DHRS9 GATM NDFIP2 PLAC8 H4C1 ITGAM ZNF680 MS4A3 C1orf162 APOC2 CENPE HDC RUMY1 MSMO1 RPS18 HP CAMK1 HBD TASL JCHAIN CCNA1 HMMR GPR65 CKLF EEIG2 HPGDS LMO4 RBIS AP1S2 S100A9 CPA3 B3GNT5 ZBED8 LPXN JAZF1 INSIG2 AIF1 S100A8 TNFSF10 RGS5 TGDS CAPG NUF2 ENPP3 MYL4 GAPT RUMY2 CR1 CTSG HBG1 HCST FST LYZ C5orf34 H4C5 GPAT3 ZBED5 S100A12 CDK1 CYP1B1 SEC61G ADCY7 PTPN22 CENPQ GYPB GYPE CST7 GPR34 LIF TCN1 IL4 LST1 ADAMTS3 IL13 ACTR6 SLF1 UGT1A6 CYP11A1 ALOX5AP KIT CENPK RNASE2 IL18RAP SLCO5A1 SUGT1 CATSPER1 BNIP3 SGO2 CETN3 DUSP10 KRT1 MCEMP1 C11orf21 SULF2 MS4A2 CALB2 TPM1 ADCYAP1 HMGB3 CCNI2 RNASE3 CLC SLA RUMY4 IGFBP5 HPGD NKG7

Column: mmc4.xlsx-Compare_gene_lists-Unnamed_9
Genes (285): MCM8 RUMY3 RFC3 ZNF138 PPIH CD300A RHEBL1 TUBA4A PCNA POLQ NDC1 ACYP1 G2E3 AK6 BUB1 DEPDC4 HMGN5 RRM2 FBXO4 IDI1 CCDC15 RMI1 RFXAP LGALS12 CEP55 ZNF730 HELLS DSN1 LSM3 MRPS18C BORA PFDN6 POLE2 DDIAS ASPM PRIM2 UGGT2 GCSAML CLEC11A ZNF85 MAGOHB RFC4 RNASEH2B HMGCS1 TTK GDPD1 ZFP36L2 FBXO43 ASNS KIF18A COMMD8 MAD2L1 CEP70 MED31 HBB SLC31A2 KIF15 ITGB3BP FANCL ZNF804A ESCO2 ATAD5 PSMG1 C4orf46 CYCS OMA1 ZNHIT6 TIMM17A PLA2G4B CMC1 KIF11 DNAH14 CENPI HSPE1 KIF20B RFESD NCAPG ZNF69 WT1 XRCC4 TOP2A XRCC2 ZNF302 CENPW LMNB1 ZBED11 UQCRHL SLC48A1 IGFBP7 CDC45 BUB1B PRIM1 ERH SKA1 H2AC14 ZGRF1 CENPH PLK4 FRA10AC1 DEPDC1 H3C7 MNS1 RAD51AP1 C12orf60 SKA3 CDC25C HMGB1 PRF1 POC1B-GALNT4 PFDN4 CENPU PBK TTC32 RPL22L1 BRCA1 MORN2 AURKA CHAC2 SMC4 CNIH1 PLA2G4A PMS1 MIX23 METTL21A HGF HEMGN DEFA4 ZDHHC13 ZNF239 CD52 COMMD7 GOLT1B RMI2 EAF2 CCNA2 ZNF107 SASS6 OIP5 GLMN AP5M1 OSM PLA2G3 DMC1 CKAP2L MEIOB SKA2 ZNF273 APOBEC3B ZNF90 LSM5 H2BC14 ANKRD18B SFR1 SMC2 NEIL3 KRT72 ID2 CXCL3 PTX3 CCDC136 CEP152 H2AZ1 ATP10D SNRPE EXOSC8 RACGAP1 H1-5 CNRIP1 H2BC17 CCNE2 SPIN4 MPC1 NFYB RPA3 OPN3 MPHOSPH6 RBPJ MYB CXCL2 CCDC169 FANCB TFRC ZNF695 FABP5 ARHGAP11A OTULIN TDRD9 DEPDC1B KIF14 MND1 GGH HAT1 H4C2 PPM1K SLCO4C1 CRLS1 ZNF675 C20orf203 L2HGDH MTBP H2AC12 CENPA TMSB15A ZNF93 SNRPG ZNF92 DBF4 ACAT2 EMB CD200R1L STAR UBE2T NDC80 CD38 DIAPH3 H4C3 CKAP2 KNTC1 TPRKB SPC25 HSPA4L DHFR ZNF683 CENPF GAR1 SPINK2 GEN1 ECT2 H2BC9 IL9R EXO1 PARPBP CDKN3 METTL5 NDUFA5 CKS2 NAE1 PTTG1 SPP1 E2F8 COQ3 SGO1 EFHC2 CHEK1 ITGA4 CARHSP1 MGST1 DCLRE1A DSCC1 RIDA SMIM10 UQCRB CCDC18 DEK RAD54L DYNLT5 DIPK2A PRG2 BLM LRRCC1 CEP15 NUSAP1 WDHD1 HPF1 ZWINT DNA2 RFX8 ZNF563 GPR85 MTFR2 FANCI TMEM156 PSAT1 CDC7 EEF1E1 IMMP1L H1-3 GYPA AQP3 PIGW H1-4 GZMB GINS4 DLGAP5 YEATS4

Column: mmc4.xlsx-Compare_gene_lists-Unnamed_11
Genes (232): FCN1 CLEC7A PKIB MNDA CCL24 TMEM144 KRABD5 RASSF4 FCER1A GOLGA8H SSR3 DDIT4L STAMBPL1 MTUS1 NMRK1 MRC1 LACC1 MS4A14 ZNF780A CCR6 PGM3 FPGT CARD16 PLBD1 TNFSF18 FOLR2 SYTL3 GNGT2 CD207 EGLN3 NRP1 TGFBI SDC2 CRLF2 KRT79 TIFAB NLRC4 OLIG1 TNFSF13B GK CD36 ARL4C TLR10 TMEM60 NPL CSF2RA P3H2 ZNF641 CHI3L1 CLDN4 MILR1 CASP1 KLHL2 CD163L1 FHDC1 STEAP4 LY86 LAMP5 CYBRD1 HLA-DRB1 NDRG2 RGL1 DAPP1 ACP5 S100B FGR CD300LB CSRP2 IL1R2 GALNT3 CD274 ZNF33A SLC18A2 PGPEP1 TFEC SFXN3 CLEC10A MMP12 RGS2 NME8 GLIPR1 MAP3K8 MS4A7 PILRA LRRK2 LPAR6 RWDD2A SNAP25 TMEM71 FGD2 FPR1 ZNF366 AOAH FCGR3B FUCA1 KCNE3 SLC16A10 GRAP2 CASP5 DCANP1 IL1R1 HLA-DMB CLEC4F TRIM36 KL MYCL JAG1 H4C8 MPEG1 CD300LF NRG1 LRRC8C CD1E HLA-DPA1 PDK4 HFE RNASE6 HBG2 CD1B CD48 MARCHF1 ANXA5 TICAM2 CLEC4A GPR68 BANK1 CMKLR1 PTAFR CD27 MAF HRH1 KYNU C9orf72 CLNK LY96 ADAMDEC1 GLIPR2 TLR1 HLA-DMA TMEM236 MS4A4A BLOC1S2 KDM7A GCNT1 OGFRL1 GPR82 FCER1G FAM170A INPP5F TLR8 TRNT1 IL10 PLA2G7 GPR183 PTGER3 GLRX SORL1 IL17RB MAOA RRM2B PRCP S100A4 PIGP VCAN SLC4A8 SIGLEC6 BLNK KLRF1 VOPP1 SLC37A2 ITGB7 PPBP FAM219B CCR2 PLN ENPP2 IL10RA RAP2A MARCKS IL18R1 CD300E CD80 IL7R AHSP CD1A CLEC2D CEBPA AGR2 PARM1 MYOM1 SOX2 SERPINF1 IL13RA1 ZFP62 ABCG2 F13A1 ATP1B1 IGSF6 LYPLAL1 CD1C IRF4 CLDN12 C1QA A2M TSPAN33 CCR5 MEIKIN ITGB3 IFNGR1 PTPRO HLA-DQB1 KCNMA1 SLAMF8 RNASE1 KAT2B P2RY14 ADAM28 CCL13 NCF2 HLA-DRA NHLRC3 FGL2 GPNMB TLR6 GPR171 FGL1 OLFML2B CLCN5 CD200R1 GASK1B CCDC170 HBE1

Column: mmc3.xlsx-DEG-RUNX1c_negative_-_up-regulated_genes
Caption: genes such as IRF8, CSF1R, and CD14, indicating the presence of maturing myelomonocytic cells (**Data S2**)  Data S2. Gene Expression Levels and Differential Gene Expression in RUNX1C+ and RUNX1C− Cells, Related to Figure 3A
Genes (655): GLIPR1 RNF43 CLEC2D SLAMF7 FGD6 GRN DDIT4L MKNK1 CD163L1 HEXB PDK4 SPECC1 SYT17 OAS3 LSP1 MARCKS PKIB MEIKIN SBNO2 BRI3 URGCP-MRPS24 CPVL PLEKHG5 DAPP1 SRA1 SNAP25 CX3CR1 GPR82 RCBTB2 SLC37A2 RNF149 MYO1B FOSL2 CD163 ABI3 GPRIN3 BLNK NOXA1 VSIG10 TNS3 CASP5 KIAA0930 DCANP1 CD80 CTSB IPCEF1 PRR16 KYNU LGMN CRIP3 SIPA1L1 SGSH PIGR TRPS1 SH3BP5 TTC7A ENPP2 GPR84 VDR ATP2B1 RASSF4 SNX18 ZFP36 CCR2 PSTPIP1 SNX7 HLA-DRB1 DIP2B RESF1 EFHD2 TLR4 ATP10A OLIG1 CLEC7A MMP19 CCL13 IFNGR1 PTPRO FZD2 RXFP1 TLR6 DPYD PARP14 SLC18B1 JCHAIN SIPA1L2 HCK ANXA5 TRIM34 CTSS C22orf42 IFI35 RCAN1 VENTX PLSCR1 ICAM1 SPATS2L SBF2 FMNL2 F13A1 CD274 STK17B PXN TLR2 NRP1 SERPING1 FABP3 LRRK2 HLA-DMB MS4A14 ADGRG5 TYMP FCN1 RAB43 TFEC TMEM51 FCGR3A CHI3L2 CD86 GPR162 ZNF366 SNX8 DENND3 ACP5 FTL LRRC25 LPAR6 IFI30 ACY3 ITGB2 TNFSF13 SDC2 TFEB TRIM36 TMEM106A HOXA9 MAML2 TPK1 AOAH SGPL1 UNC93B1 ALDH7A1 GSTA4 IL1R2 MEFV NLRP1 SMIM12 PTPN1 IRF5 PREX1 FUCA1 TMEM236 BTN2A2 IL17RB SORL1 TNFRSF10C PTPRK DISC1 TMEM243 CYP2S1 TLR7 DUSP3 SERPINF1 TIGAR MMP12 BTLA MEF2C RASD1 TRIM22 CYTH4 HRH2 CPQ ADAP2 ASIC1 MLKL CLCN5 GPR35 GPR68 S100A8 CABYR TESC PLB1 DHTKD1 ZNF532 P2RY12 TMEM71 NPL LITAF SCN3A RNASE6 IL7R VSIG4 ABCA1 GNGT2 CC2D2A QKI OGFRL1 S100Z SKIDA1 PLEKHO1 FGD2 TMPRSS13 DSE SIRPB2 LYZ CREB5 ITGB7 ITPRIPL2 LILRB3 TNFRSF13C EVI2B GFRA2 CEBPB SIGLEC1 CCDC85A PTPRE SOAT1 CSF2RA USP28 PALD1 FES PLD2 SPP1 CD1D FPR1 DHRS3 CCDC146 PARP9 BCL11A CST3 CD74 IRF4 NINJ1 HFE TRIM25 ARL4C CCR6 FXYD6 RAB7B VCAN SLC7A2 CIMAP1B TMEM176A BCL3 P3H2 RNASE1 PTAFR TNFRSF1B RGL1 TTC39C RAP2A AHRR TASL SLC38A1 GPR183 GADD45B SPATA6 ADRB3 MAF HLA-DRA IL4I1 APCDD1 AMOT FAM177B IL6R GPC4 GAS6 IRF7 DDTL CTSC SCN4B ITPR2 RTN1 POU2F2 FLVCR2 BCL6 TBC1D12 STAB1 TXLNB PLBD1 CIITA ASPH RAPH1 MEF2A TNNI2 C19orf38 FGL1 ANKEF1 IFIT1 OAS1 CEP68 EPHB3 CCL24 TRIM71 TBC1D8 RFTN1 GHRL GLIPR2 SLC7A7 GRAMD1B COXFA4L3 MXD1 SPINK2 ADAM9 RNF125 P2RY13 PDE4B C1QA TTYH2 EEPD1 OASL CD1C SOX2 CAMK2D KL EPB41L3 CLNK CXCL16 HLA-DPB1 RIN2 AKNA TNFSF8 DPP4 SLAMF8 TNFRSF25 TBC1D9 RAPGEF1 NMRK1 SLC16A10 DHX58 SORBS3 MNDA TBC1D14 RBKS RETN CACNB4 ADAMTS10 CYSLTR1 CD93 HMOX1 NUAK2 BMF PCM1 MVP HLA-DQB1 PRDM1 MYCL FOS CES1 KCNJ2 ADAM28 NOD2 CCR7 MOB3B IL13RA1 SERPINA1 SETBP1 ARHGEF40 ACP3 IL10RA TRPM2 MILR1 TMEM144 DIAPH2 TIFAB SCARB2 CD36 GK RPGRIP1 P2RY6 MYO1E LAIR1 IL1R1 A2M DMXL2 LILRA3 GALNT3 WDFY4 DPYSL2 OLFML2B CLEC4A ARPIN SASH3 PADI2 MS4A7 CEACAM4 MAFB TRIM38 SLITRK4 RUBCN PLXDC2 AXL PIK3R5 NSUN7 NCF1 SAT1 HADH TGFBI APBB3 TYROBP DDX60 SESN1 HRH1 CCDC170 PXDC1 FOLR2 IMPA2 LACC1 CEP112 TLR1 HLA-B SLC12A9 CAMSAP2 TMEM200A CD101 FARP1 CD300LB RNF144B GASK1B TRIM26 KCTD12 HLA-DRB5 LRRC8C SLCO2B1 PDCD1LG2 GLRX CYBB MALT1 IFI16 IRF2BPL CSF1R NAIP FCGR1A YPEL2 FAM219B SETD7 SNX10 SLA SECTM1 COLGALT1 STAMBPL1 IRF8 HLX BEST1 NAAA TLR10 XAF1 MYOF STEAP4 SPNS3 TMOD2 SLC8A1 OTUD1 ABCG1 RHBDF2 CREM EMILIN2 MAN2B1 S100A9 HNMT KLF4 KDM7A GAS7 RILPL1 SH3TC1 FBXO21 RUNX3 PLXNB2 CCDC50 JAML ARHGEF10L MTUS1 HAAO ZFP36L2 RBM47 IGFBP5 NCF2 GIMAP8 TMEM176B TVP23A ABCG2 IGLON5 FAM20A FCGRT MARCHF1 MICAL1 CD1E EPSTI1 ARPIN-AP3S2 TREM2 SMCO4 PRKCA DEXI MMP9 CD14 GPR171 C9orf72 FHDC1 CMKLR1 PLAU PDE1B LY96 SEMA3C HLA-DMA CSRP2 HAVCR2 ARHGAP26 DTX4 ALOX15B MX2 LAMP5 CPNE3 NLRC4 RNASE4 KLRF1 SLC35F6 C1QC MAP3K8 EDNRB IL1RN SAT2 FFAR2 CYBRD1 PIK3CD DNASE1L3 CCR5 MS4A4A CTSO TMEM86A KCNK13 SCIMP LAT2 STARD13 FAM170A CD180 KCNA5 IL21R IGSF6 CD1A RAB31 RASSF2 ZFP36L1 KCNMB4 DTNA AGR2 RGS2 SOD2 OSBPL11 CLDN4 PLA2G7 SMARCA1 OLR1 PTGER4 PILRA CARD16 LAP3 C1QB HLA-DRB3 TSPAN33 HLA-DOA UST CASP1 GNPTAB ABCA6 SFMBT2 SAMHD1 KCNE5 NRG1 HLA-DPA1 B3GNT5 PAK1 MPEG1 GPNMB CLEC5A IL10 VNN2 ITGAL SEC61A2 EBI3 ADAMDEC1 TNP1 SGK1 FCMR OAS2 NME1-NME2 CDK18 DENND2B DOCK4 JAG1 HP PIK3AP1 SLC26A11 LRRK1 IFIH1 CHCHD7 PLD4 RNF19B CD300C IGFLR1 GIMAP4 CDKN1A CBLB HDAC9 ZNF217 MPZL1 CD200 MS4A6A SLC11A1 CXCL1 FGL2 ASS1 ASGR2 ELK3 KCNE3 TIAM1 MPPE1 CD300E NLRP3 SERPINB8 S100B TICAM2 SLC15A3 SLC2A5 SLFN12L CD1B TLR8 CARD11 GGT5 MRC1 WDR91 PCNX2 CREBL2 TNFSF13B LY86 CLDND1 PCED1B AIG1 PPARG MX1 PRAM1 CCR1 CEBPD SLC7A8 HIP1 AFF3 ANKRD44 EVI2A SOCS3 MB21D2 NKG7 GAA CLEC10A PARM1 TNFSF18 TOX

Column: mmc3.xlsx-DEG-RUNX1c_positive_-_up-regulated_genes
Genes (562): EHD2 AQP10 GYPA NLK NCKAP1 GNAZ SFRP5 FHOD1 AKR1C1 HBD ZNF185 PRKAR2B DLK1 GRAP2 CD8B MPP1 PPFIBP1 TGFB1 SOCS1 PLEKHA4 HBG2 GJA5 EXOC3L2 EMID1 TTC7B PDZD8 GFOD1 UGT2B28 LY6G6F LYL1 HYAL3 CCDC68 COL18A1 MEX3B PNCK GJA4 SAMD14 OR1J2 AFAP1 LDOC1 LIPG SYNJ2 CHST2 TLCD5 HBA2 TXK TUBAL3 PRICKLE1 ETS1 GLOD5 LIF HBZ MAP1A LRRN2 SEPTIN5 PLPP1 CORO6 PTGS1 MYB ADGRG1 LURAP1L DEFA3 FUT8 ZNF792 PF4 RAB38 LRRC8B EEIG1 EFHC2 KIF21B GPRC5B F2RL3 NT5M SPDYC ICAM2 ECSCR RAB6B STXBP6 CCRL2 SEMA7A PDLIM1 ALOX12 ATP6V0A2 SELENBP1 PCYT1B CD9 DLC1 AREG RAMP1 GNG8 XK LIPE MICALL2 YPEL4 ICAM5 CEACAM1 PDE3A HBB AQP1 ZNF683 PRTN3 EMILIN1 CR1 GJB5 CCND1 SKI NFE2 LAMB2 NFIB C12orf57 IL33 DNAAF3 LCN2 LNX1 TREML2 PALM2AKAP2 ACTN1 SERPINE2 NMT2 HES6 DNAJC12 STARD8 MPL ITGB3 EPAS1 MYL4 TMSB15A CRYM MMRN1 ADORA2A MFAP3L MYEOV MTURN HGD FUT1 MED12L P2RY1 DYNLT5 RGS18 MAP1B AZU1 MFSD6 CRYBA4 IL2RB NOSTRIN FKBP1B PRF1 IGFBP4 MFSD2B NUDT4 STRA6 HBG1 RILP INO80C TPST2 CLC TOM1L1 LMO4 CDKN2C CYTL1 ITGB5 TMBIM1 KLF1 GPRC5C WNT11 TGFB1I1 CLU SH3GL3 MEIS2 FAXDC2 PF4V1 SORBS1 TSC22D1 PLEK AKAP12 DAPK2 ADARB1 HES1 CD84 CCNI2 MRC2 GUCD1 DMTN GATA1 VSIG2 CXCL5 DAPK1 TUSC3 MARCKSL1 TEK ATP2A3 KEL LRRC32 ARHGEF6 GDF11 UBASH3B TBPL1 BEX1 PDGFC GNG11 RAB27B DEFA4 DNAJC6 OLFM2 ACSM3 GBP4 RHCE ANK1 CDKN2D SLC40A1 GALNT10 F2RL2 CD3D PLIN2 IRX3 SERPINE1 SCARF1 FGFR2 ALAS2 BPI TRPC6 LRTM1 LIN28A PRKCB PLXNA4 NDFIP2 CLCN4 MS4A3 MAGIX CCL5 TUBA8 FREM1 FOXN2 EMB CCND3 BCL6B PAPSS1 NES KIFC3 AGAP1 CMAS FRY PDE5A FKBP10 YES1 GDPD1 SIGLEC12 APOBEC3B KCNK17 NXF3 CD24 IL9R ITGA2B SNRPN SLC6A9 RASGRP3 SERPINI1 MAX ADGRF5 SLC35D3 RGS6 CNRIP1 CMPK2 SEC14L5 STXBP5 PPIF TFRC UBE2S GMPR PHLDB1 ANGPT1 EFNA1 EPDR1 PBX1 ZFPM1 GATA2 SHC1 CYP11A1 CPA3 DLG5 LTC4S WT1 FAM117A KALRN MLLT11 GP9 SMIM1 MBOAT1 GAD1 CMIP FLNA PTX3 SLC39A3 SPX EGF TREML1 ESAM PLA2G3 FAM171A1 FERMT3 MAGI1 HPSE LGALS12 TUBB1 AVPR1A GYPE KCNH2 NRGN DEFA1 RAB33A SLC6A8 GCKR SLC18A2 CA2 APOBEC3D ST8SIA6 PTGDR2 PLCH1 TSPAN9 STON2 CAMK1 SLC27A2 KRT79 NT5C3A PLCB4 LIPC IGF2 TFR2 IL33R CDR2 BTK TRIM58 SOX4 MYH10 SKAP1 TMEM45A SLC24A3 SULT1A3 GP1BA S100A16 VCL ARHGEF12 GCSAML SH3BGRL2 PRKCQ SERPINB9 KDR CD2 RAP1GAP GFI1B DBN1 CCDC28B BASP1 ZFPM2 SIGLEC8 FHL2 GSE1 COL24A1 SLC37A1 DNM3 IGFBP3 VANGL2 GYPC ABCB6 EGFL7 UNC13D SCGN SV2A LDLRAD3 CTTN KCNQ4 CCR4 CH25H SPTB PPBP C19orf33 OSM ENDOD1 CD55 CHML SLC39A4 ST3GAL4 CFAP210 NFATC1 MANSC1 BAMBI NET1 SLC48A1 SLC43A3 SLC2A14 PSRC1 PRKAB1 SLC22A23 CD82 SVIP CTDSPL TMOD1 NEDD8-MDP1 GABRE TEC CSGALNACT1 ABHD2 IL32 STRIP2 PCSK6 DEFA1B SELP PTK2 ASAP2 CHRNE ACKR2 ID1 ARL4A SIGLEC6 ASIC4 TMEM98 LRRC8D ZBTB16 NBEAL2 ST6GALNAC1 CKB PIEZO2 SH2D2A PPP1R15A TGFBR3 CD226 OSBP2 TSPAN18 ARL15 OSBPL6 RNF144A CLEC1B FRRS1 MINPP1 MYCT1 KCNK5 CLEC11A C1orf116 COL4A1 UGT1A6 LIMS1 TP53INP1 CLCNKB ADRA2A IL13 MAPRE2 TMEM40 IL5RA LPAR5 SSX2IP ARHGAP6 TUBA4A CRISP3 TESPA1 TIMP3 MPP7 S1PR1 UROS YOD1 PBK C20orf203 EFNB2 EFS TMEM163 DAG1 EPOR RAB44 TCN1 HEMGN ICAM4 PKHD1L1 SNCG CSF2RB ECE1 EHD3 PIK3CB GBP5 CASS4 HBE1 TPM1 NEXN SEMA3F STON1 OPN3 TJP2 CKAP4 ABCC3 MYL9 RBM38 LXN KLHDC8B RBPMS2 CMTM5 CXCL2 PDZK1IP1 GYPB ABCC4 HEPH SYP NRIP3 MGAT3 SPMIP5 CACNA2D3 HIPK2 SACK1A LTBP1 BCL2L1 UGT2B11 SLFN14 SPRY1 LYVE1 HRC MYLK LCP2 SPINK4 CDH5 LINGO1 PEAR1 ABLIM1 SMYD3 DOCK6 SYTL4 PDLIM7 SPN HDC CXCL3 LRP12 SLC45A3 GADD45A RUFY1 ACOT11 HBA1 TSPAN32 MRAP2 AMHR2 SLAMF6 LAT IL4 IRAG1 LGALSL STAR MYO1D PRG2 TEAD2 SLC22A17 ITGA6 ITGB1BP2 THBS1 MYZAP RHAG AKAP19 F2R CNST ETV4 TNIK OLFM4 AQP3 NTRK1 ARAP3 ELOVL7 MEIS3 FAM20B
